Paper: PMC6813737
Source: Rummagene, which extracts columns of genes from supplementary tables. Genes are given as human symbols even where the study used another organism, and not in the table's order.

Column: fimmu-10-02459.nxml--Symbol
Caption: relationships based on the Ingenuity Knowledge Base. This network demonstrates that 61 exosomal molecules (**Table 4**)  List of exosomal proteins and miRNAs connected to the integrated associative network by IPA Path DesignerAEBP1ANXA5APOEASAH1ATP1A1BSGCA14CD63CD81DCTENGENO1FASNFN1FTH1GAPDHGNAI2GPNMBGSTP1HSP90AB1HSPG2LAMC1LGALS8MFGE8PFN1PKMPPIAPRDX2RALBSDCBPSEMA3BSLC3A2SLC7A5SNAP23SQSTM1TFRCTIMP3TMEM176BTSG101
Genes (39): AEBP1 ANXA5 APOE ASAH1 ATP1A1 BSG CA14 CD63 CD81 DCT ENG ENO1 FASN FN1 FTH1 GAPDH GNAI2 GPNMB GSTP1 HSP90AB1 HSPG2 LAMC1 LGALS8 MFGE8 PFN1 PKM PPIA PRDX2 RALB SDCBP SEMA3B SLC3A2 SLC7A5 SNAP23 SQSTM1 TFRC TIMP3 TMEM176B TSG101
